Paper: PMC12184169 (part 2 of 9)
Gene lists read by software from the paper's tables and supplementary files (Rummagene). Names were converted to human gene symbols, whatever the organism studied; row order is not kept.

Column: KCCY_A_2402191_SM0083.xlsx-OVCAR3-LowGene3
Genes (1415): AADAC, AASDHPPT, ABCA1, ABCA5, ABCB7, ABCC1, ABCC3, ABCD1, ABI2, ABL1, ACADS, ACIN1, ACLY, ACOT4, ACOX1, ACSL5, ACSM3, ACSS1, ACTB, ACTG1, ACTR1A, ACVR1B, ACVR2A, ACVR2B, ADAMTS6, ADAMTS7, ADCY4, ADH5, ADK, ADRA2A, AGMAT, AGTPBP1, AGXT, AHCTF1, AHCY, AHRR, AIFM1, AKAP7, AKAP9, AKR1A1, AKR1C2, AKR1C3, AKT1, AKT1S1, ALAD, ALDH1A1, ALDH1L1, ALDH2, ALDH5A1, ALDH9A1, ALG13, ALG2, ALG3, ALKBH2, ALS2, AMIGO1, AMIGO3, AMN, AMPD2, ANAPC2, ANAPC7, ANG, ANKRD17, ANO7, ANXA13, ANXA5, ANXA9, AOC1, AP1AR, AP1G1, AP1M2, AP2A2, AP2M1, APC, APEX1, APH1B, APOC1, APOE, APP, APRT, AQP2, AQP3, AQP5, AREG, ARF1, ARF4, ARHGAP1, ARHGAP4, ARHGDIA, ARHGDIG, ARHGEF2, ARHGEF9, ARNT, ARRB1, ARRB2, ASCL2, ASF1A, ASS1, ATAD2B, ATF3, ATF4, ATF5, ATF6, ATG12, ATG2A, ATIC, ATM, ATOH1, ATOX1, ATP1A1, ATP1B3, ATP2A1, ATP2B4, ATP2C2, ATP6V0A1, ATP6V0A2, ATP6V1B1, ATP6V1D, ATP6V1G1, ATP7B, ATP8B3, ATRX, ATXN2, ATXN3, B3GALT6, B3GNT8, B4GALT3, B4GALT4, BAD, BAG3, BAIAP2, BAK1, BATF2, BAX, BBS4, BCAR1, BCDIN3D, BCL2L1, BCL2L11, BCL3, BCL6, BCL9, BCR, BDH1, BDH2, BFSP1, BGN, BICD1, BIN1, BIN3, BLOC1S1, BLOC1S3, BMF, BPGM, BRCA1, BRD4, BRSK1, BSG, BTBD9, BTG2, C1QBP, CA12, CABLES1, CABP4, CACNA1H, CACNA2D2, CACNB3, CALCOCO2, CAMK1D, CAMK2B, CAP1, CARD10, CARM1, CASP10, CASP4, CASP9, CBR1, CBX2, CBX8, CCDC40, CCDC66, CCL28, CCND1, CCNE2, CCT2, CCT7, CD24, CD44, CD55, CD74, CD81, CDC14B, CDC16, CDC25A, CDC25B, CDC25C, CDC34, CDC37, CDH3, CDIPT, CDK4, CDK5, CDK9, CDKN1A, CDKN2B, CEBPA, CEBPG, CENPF, CENPV, CERS2, CETN2, CFTR, CHAC1, CHAMP1, CHCHD4, CHDH, CHERP, CHKA, CHMP1B, CHMP6, CHPF, CHPF2, CHPT1, CHRAC1, CHST3, CIAPIN1, CLASP1, CLCF1, CLCN2, CLCN5, CLDN2, CLDN9, CLIP3, CLN3, CLSTN3, CLTC, CNOT1, CNOT2, CNOT3, CNP, CNPPD1, COG1, COMMD1, COMT, COPA, COQ9, CORO1A, CORO1B, COX10, COX11, COX7C, CPLX1, CPNE1, CPSF1, CPSF3, CPSF6, CREB3, CREBBP, CRIPTO, CRK, CROCC, CRY1, CSGALNACT1, CSK, CSNK1G2, CSNK2B, CSPG4, CSRNP1, CSTF2, CSTF3, CTBP2, CTDP1, CTH, CTNS, CTPS2, CTR9, CTSH, CTSK, CWC27, CXCL11, CYB5R1, CYBA, CYLD, CYP27B1, CYP2B6, CYP39A1, CYP4F12, CYTH2, DAB2IP, DAGLA, DAP, DAPK3, DBN1, DCTN1, DCTN2, DCXR, DDB1, DDIT3, DDOST, DDX1, DDX20, DDX27, DDX5, DEAF1, DEDD, DERL2, DFFB, DGAT1, DGCR8, DGUOK, DHCR7, DHODH, DHX38, DIS3, DKC1, DKK1, DLG1, DLL4, DMAP1, DMPK, DNAAF19, DNAH1, DNAJB1, DNAJC19, DNAJC7, DND1, DNMT1, DNMT3A, DOCK1, DOLK, DPEP1, DPP4, DPY30, DPYD, DPYSL2, DROSHA, DSP, DST, DUSP1, DUSP2, DUSP4, DUSP5, DUSP6, DVL3, DYNC1LI1, DYRK1B, E2F3, E2F4, EBP, EDC4, EDEM3, EDN1, EEF2, EGR1, EGR2, EGR3, EHMT1, EIF2B1, EIF2B2, EIF2B5, EIF3E, EIF3F, EIF3H, EIF4B, EIF4G3, EIF6, ENDOG, ENG, ENTPD2, EP300, EPC1, EPHA2, EPHB2, EPHB3, EPOR, EPS8, ERAP2, ERBB2, ERBB3, ERCC1, ERCC3, ERCC4, ERCC6, EREG, ERN1, ESRRA, ETS1, ETS2, ETV4, EVI5L, EVL, EXD2, EXOSC2, EXOSC3, EXOSC4, EXOSC5, EXOSC6, EXOSC9, EXT1, EZR, F2R, F2RL1, F3, F5, FAAH2, FAF2, FBP1, FBXO32, FBXO9, FDXACB1, FEN1, FERMT3, FFAR2, FGF19, FGF9, FGFR2, FGFR3, FHIP1B, FHL2, FKBP1A, FLRT3, FLVCR1, FMNL1, FOLR1, FOS, FOSL1, FOXA1, FOXA2, FOXC1, FOXJ1, FOXN3, FOXO1, FOXO4, FOXP1, FPGT, FRAT1, FRAT2, FRS2, FSCN1, FTSJ3, FURIN, FUS, FUT4, FXN, FZD2, FZD3, G6PD, GAA, GAB2, GABARAPL1, GADD45A, GADD45B, GALK1, GALNS, GAR1, GATA2, GATA3, GATA6, GBP2, GCAT, GCH1, GCNT2, GDA, GDF15, GGT6, GLI1, GLT8D1, GLUD1, GLUL, GLYCTK, GMFG, GMPR2, GNAI1, GNAI2, GNAQ, GNAS, GNB1, GNB5, GNE, GNG12, GNG5, GNL3, GNL3L, GNPAT, GNPDA1, GNPTG, GOLGA2, GOLGA5, GOLPH3, GOSR2, GPC4, GPD1, GPR37, GPRC5A, GPX1, GRHL3, GRIN1, GRINA, GSK3B, GSTM4, GSTO1, GTF2F1, GTF2F2, GTF2H5, GUK1, HADHA, HADHB, HBEGF, HCN2, HDAC1, HDAC2, HDAC4, HDAC5, HDAC8, HERPUD1, HES1, HEXIM1, HGS, HIBCH, HINT1, HKDC1, HM13, HMGA1, HMGA2, HMGCS1, HMGCS2, HNF1A, HNF1B, HNF4A, HNMT, HNRNPA0, HNRNPA2B1, HNRNPK, HNRNPM, HNRNPU, HOXA3, HOXB13, HOXB4, HPCA, HPDL, HPN, HPSE, HRH1, HSD11B2, HSD17B10, HSD17B4, HSF1, HSPA2, HSPA4, HSPA5, HYAL2, HYAL3, IBA57, ICAM1, ID1, ID2, IDH3B, IDH3G, IFITM2, IFNAR2, IFT140, IFT20, IFT54, IFT74, IGBP1, IGF1R, IHH, IL17RB, IL27RA, IL4R, INPP5J, INPP5K, INPPL1, INSR, IQGAP1, IRF1, IRF2, IRF7, IRS1, IRS2, IRX5, ISL1, ISL2, IST1, ITGA1, ITM2C, ITPR2, JAK2, JARID2, JDP2, JUN, JUNB, JUND, JUP, KANK1, KAT2A, KAT5, KAT8, KATNB1, KCNH2, KCNK6, KCTD13, KDM1B, KDM2B, KDM4A, KDM5C, KDM6B, KHDRBS1, KIDINS220, KIF3B, KIF5B, KIF9, KLC2, KLF10, KLF15, KLF16, KLF2, KLF4, KLF6, KPNA1, KRT17, KRT18, KRT8, LAMB1, LAMB2, LAMTOR3, LAT, LATS2, LDB1, LDHB, LDLR, LDLRAP1, LETM1, LFNG, LGALS3, LGALS9, LIF, LIG4, LIPT1, LMO4, LNX1, LPCAT1, LPIN1, LRIG1, LRP1, LRP5, LRSAM1, LRWD1, LTB4R, LTBR, LYZ, MAEA, MAFF, MAGED1, MAGI1, MAGI2, MAK16, MAN1A2, MAN2B1, MAOA, MAP1LC3A, MAP1LC3B, MAP2K2, MAP2K3, MAP2K6, MAP2K7, MAP3K14, MAP3K8, MAP4K4, MAPK3, MAPK8, MAPKAPK2, MAT2A, MATN2, MAVS, MCAM, MCCC1, MCL1, MCM3, MCM6, MCM8, MCOLN1, MCU, MDFI, MDK, MECOM, MECP2, MED1, MED12, MED17, MED24, MED25, MED8, MEN1, MESP1, MEX3C, MFF, MFGE8, MGLL, MGRN1, MGST2, MIS18BP1, MITD1, MLH1, MLH3, MLKL, MLYCD, MMACHC, MMP14, MMP24, MNS1, MOB1B, MORF4L2, MPV17, MRAP2, MRC2, MRPL23, MSL3, MSN, MSX2, MT2A, MTA2, MTHFD2L, MTHFR, MTHFS, MTIF2, MTMR2, MTOR, MTPAP, MUC2, MUC5AC, MUC5B, MUS81, MUTYH, MVK, MYB, MYBBP1A, MYC, MYD88, MYH10, MYL6B, MYLK, MYO7A, N4BP2L2, NAA20, NAA60, NACC2, NADSYN1, NAGK, NAGPA, NAPA, NAPB, NASP, NAT9, NCBP2, NCDN, NCK2, NCKAP5L, NCOA6, NCOR1, NDRG2, NDRG4, NDUFA12, NDUFAF3, NDUFB10, NDUFS7, NDUFV2, NDUFV3, NEB, NEDD4L, NEIL1, NEUROG3, NF1, NFKB1, NFKBIA, NFKBIB, NHEJ1, NHP2, NINJ1, NIPA1, NIPBL, NLE1, NLGN2, NME1, NME3, NME4, NME6, NMI, NMT1, NNT, NOC2L, NOLC1, NOP2, NOP56, NOSTRIN, NOTCH1, NOX1, NPC1, NPHP1, NPM1, NPRL3, NPY1R, NQO1, NR0B2, NR1D1, NR2C2, NR4A1, NR4A2, NR5A2, NRARP, NSFL1C, NSMCE2, NSUN2, NT5C, NT5C2, NTHL1, NUAK1, NUCLEOLIN, NUDC, NUDT16, NUDT18, NUDT3, NUDT7, NUDT9, NUMB, NUP214, NUP35, NUP50, NXN, OBSCN, OFD1, OGFOD1, OGT, OMA1, ONECUT2, ORC2, ORC4, OS9, OSBPL5, OSR1, OSR2, OTUB1, OTUD5, OVGP1, OVOL2, OXA1L, P4HB, PA2G4, PABPC1, PABPN1, PAK1, PAK2, PALB2, PALM, PAN2, PANX1, PARK7, PARP3, PARVA, PAX8, PBLD, PBX1, PCBP1, PCK2, PCSK4, PCSK5, PCYOX1L, PDCD6, PDE3B, PDE4D, PDE7A, PDGFB, PDHB, PDHX, PDIA2, PDK4, PDP2, PDX1, PDZD7, PECAM1, PEMT, PEX13, PEX14, PEX16, PFAS, PFDN1, PFKFB2, PFN1, PGD, PGLS, PGM3, PHB2, PHKA2, PHKG2, PI4K2A, PIBF1, PICALM, PIGH, PIGM, PIGQ, PIK3CA, PIK3R2, PIKFYVE, PIM1, PINK1, PINX1, PIP4K2A, PIP5K1C, PITPNA, PKDCC, PLA2G12A, PLA2G4F, PLA2G6, PLA2R1, PLCB1, PLCB3, PLCG1, PLCL2, PLD6, PLEC, PLEKHB1, PLIN5, PLK2, PLK3, PLXNB1, PLXND1, PMAIP1, PMM2, PNPLA2, PNPLA6, POFUT1, POGZ, POLD2, POLE, POLI, POLR1A, POLR1C, POLR1E, POLR2C, POLR2E, POLR2F, POLR2J, POLR2K, POLR3C, POLR3D, POLR3E, POLR3H, POM121, POMT1, POMT2, POU3F1, PPIB, PPIP5K1, PPL, PPP1CA, PPP1R15A, PPP1R9B, PPP2CA, PPP2R1A, PPP2R3B, PPP2R5B, PPP4R2, PRDX5, PRIM2, PRKAA1, PRKAB1, PRKACA, PRKACB, PRKAR1B, PRKCZ, PRMT1, PRMT7, PROC, PROM1, PROS1, PROX1, PRPF19, PRPF39, PRPF6, PSAT1, PSD4, PSEN2, PSMB1, PSMC4, PSMC5, PSMD3, PSMG2, PTCH1, PTK2, PTK7, PTPN2, PTPN6, PTPRU, PTTG1IP, PUS10, PVR, PYCARD, PYCR1, PYGB, PYGO2, QPRT, RAB11A, RAB13, RAB17, RAB4A, RAB5A, RAB6A, RAB8A, RAD51C, RAD9A, RALGDS, RAMP1, RANBP2, RANBP3, RAPGEF2, RAPGEF3, RARA, RASGRF2, RB1, RBM8A, RBMX, RBP4, RC3H1, RCAN1, RCC2, RDH10, RDX, RELA, RERE, REV1, RFX2, RGS14, RGS2, RHBDD3, RHOB, RHOU, RICTOR, RIPK1, RIPK3, RIT1, RND1, RNF10, RNF126, RNF144B, RNF207, RNF41, RNF7, RPGRIP1L, RPIA, RPL18, RPL3, RPL31, RPL5, RPL6, RPL7A, RPL7L1, RPL9, RPP40, RPS11, RPS14, RPS19, RPS24, RPS27A, RPS3, RPS6, RPS6KB1, RPTOR, RRAGB, RRN3, RRS1, RSL1D1, RTN4, RTN4RL2, RUFY3, RUNX1, RUVBL2, S100A10, SASH1, SATB1, SBDS, SCAMP5, SCFD1, SCP2, SCYL2, SDC3, SDC4, SEC13, SEC22B, SEC24C, SEC31A, SEC61A1, SEC61B, SEMA3F, SEMA4A, SEMA4C, SEMA4G, SENP6, SERINC3, SERPINA1, SERPINA5, SERPINB9, SERPINE2, SERPINH1, SESN2, SET, SETD2, SETD4, SETMAR, SF3B4, SFPQ, SGK1, SH2B1, SH2B2, SH2D3A, SH3PXD2A, SHANK2, SHC1, SHH, SIGIRR, SIGLEC15, SIRT2, SIRT6, SKI, SKIL, SLC1A7, SLC22A3, SLC25A16, SLC25A20, SLC25A23, SLC25A42, SLC26A1, SLC26A2, SLC29A2, SLC29A3, SLC35B1, SLC35D2, SLC35H1, SLC38A2, SLC38A5, SLC38A7, SLC39A13, SLC39A3, SLC39A4, SLC3A2, SLC41A2, SLC44A3, SLC46A1, SLC5A3, SLC5A6, SLC5A9, SLC7A11, SLC7A2, SLC7A5, SLC7A7, SLC9B2, SLITRK6, SMAD2, SMAD3, SMAD6, SMAD7, SMARCA4, SMARCD2, SMARCE1, SMC2, SMOX, SMPD2, SMPDL3A, SNAI1, SNAP23, SNAPC4, SNAPIN, SNF8, SNRPB, SNRPF, SNW1, SNX17, SNX9, SOCS3, SORBS3, SOS1, SOX4, SOX9, SPDEF, SPEF2, SPHK2, SPINK1, SPINK5, SPIRE1, SPIRE2, SPN, SPR, SPRY2, SPTAN1, SPTBN1, SPTBN5, SQSTM1, SRA1, SRC, SRD5A1, SRF, SRM, SRPRB, SRRT, SRSF1, SRSF10, SRSF6, SS18L1, SSBP3, SSNA1, SSTR5, ST3GAL1, ST3GAL2, ST6GALNAC1, ST6GALNAC6, STARD10, STAT3, STAT5B, STAT6, STEAP3, STIM2, STK24, STK36, STK4, STOX1, STRA6, STX18, STX4, STX5, STX7, STX8, STXBP1, STXBP6, SULT1A1, SUMO1, SUPT5H, SUPT6H, SURF4, SYCP2, SYNCRIP, SYNE1, SYNE2, SYS1, SYT7, SYVN1, TAB3, TAF10, TAF12, TAOK2, TAOK3, TARBP2, TBC1D30, TBCE, TBX3, TCF3, TDG, TEAD3, TECR, TEP1, TERF2, TFAP2A, TFAP4, TGFB1, TGIF1, THEM4, THG1L, THOC1, THOC2, THRB, TICAM1, TIMM10, TIMM17B, TIMM44, TIMP2, TINF2, TIPARP, TIPIN, TLN1, TLR4, TMEM33, TMEM38A, TMEM39A, TNFAIP1, TNFRSF11A, TNFSF15, TNIP2, TNKS, TNNI1, TNRC18, TOB2, TOLLIP, TOMM20, TOR1A, TOR1B, TP53, TP53INP1, TP53RK, TPCN2, TPM1, TPM4, TPP1, TPPP, TPR, TPT1, TRAF3, TRAF5, TRAF6, TRIB1, TRIB3, TRIM25, TRIM32, TRIM35, TRIM5, TRIM8, TRIT1, TRMT5, TRMT6, TRMT61A, TRNP1, TRPM4, TRPM5, TRPV1, TSC1, TSG101, TTC17, TTR, TUBA4A, TUBB3, TUBG2, TUBGCP2, TYMP, U2AF2, UBA52, UBASH3B, UBB, UBC, UBE2D4, UBE2G2, UBE2J1, UBE2N, UBE2Q1, UBIAD1, UBTF, UBXN1, UCK1, UCK2, UGGT1, ULBP1, UMPS, UNC13B, UQCRH, UROD, USF1, USP43, UTRN, UVRAG, UXT, VARS2, VAV2, VDR, VGF, VHL, VIL1, VNN1, VPS28, VPS33A, VPS52, VTA1, VTI1B, WARS2, WASF1, WASL, WDR43, WDR45, WDR77, WDR81, WIPI1, WNK2, WNK4, WNT7B, WWOX, XBP1, XKR8, XPA, XRCC1, XRCC4, YBX2, YOD1, YRDC, YTHDC2, YWHAB, YY1, ZBTB17, ZC3H12A, ZC3H8, ZDHHC1, ZDHHC21, ZDHHC9, ZFAT, ZFHX3, ZFP36, ZFP36L2, ZFPM1, ZKSCAN3, ZMPSTE24, ZMYND8, ZNF207, ZNF268, ZNF335, ZNF35, ZNF385A, ZNF703, ZNF830, ZNHIT1, ZNRF3, ZYX

Column: KCCY_A_2402191_SM0083.xlsx-OVCAR3-LowGene4
Genes (1642): AAMP, AASDHPPT, ABCA1, ABCA2, ABCA5, ABCC1, ABCC5, ABCD1, ABHD6, ABI1, ABL1, ABLIM1, ACAA1, ACADS, ACD, ACIN1, ACLY, ACOT4, ACOX3, ACSL5, ACSS1, ACTB, ACTG1, ACTN1, ACTR2, ACTR3C, ACVR2A, ADCY4, ADCY6, ADRA2A, ADSL, AGL, AGPS, AGR2, AGT, AGTPBP1, AGXT, AHCTF1, AHCY, AK1, AKAP5, AKAP7, AKR1A1, AKR1C1, AKR1C2, AKR1C3, AKT1, AKT1S1, ALAD, ALAS1, ALDH1A1, ALDH3A1, ALDH5A1, ALDOC, ALG13, ALG2, ALG3, ALG8, ALKBH2, ALKBH4, ALS2, AMN, AMPD2, ANAPC10, ANAPC2, ANAPC7, ANG, ANK3, ANKRD27, AP1G1, AP1M2, AP2A1, AP2A2, AP2M1, AP3D1, AP4M1, AP4S1, APC2, APEX1, APH1B, APOC1, APOE, APOLD1, APP, APRT, AQP2, AQP3, AQP7, AREG, ARF1, ARF4, ARFIP2, ARHGDIA, ARHGEF17, ARHGEF2, ARL2, ARNT, ARPC4, ARRB1, ARRB2, ARSG, ASS1, ATF2, ATF3, ATF4, ATF5, ATF7IP, ATG12, ATG2B, ATG4A, ATIC, ATM, ATN1, ATOH1, ATOH8, ATOX1, ATP1B1, ATP2A3, ATP6AP1, ATP6V0A2, ATP6V0C, ATP6V1B1, ATP6V1D, ATP6V1G1, ATP7B, ATP8B3, ATP9A, ATRX, ATXN3, AUP1, AXIN1, B3GNT8, B4GALT3, B4GALT7, BAD, BAG1, BAHCC1, BAIAP2L2, BAK1, BANF1, BANK1, BAX, BBC3, BBS1, BBS4, BCAM, BCAP31, BCAR1, BCAS3, BCDIN3D, BCL10, BCL11B, BCL2L1, BCL2L11, BCL3, BCL6, BCR, BDH2, BECN1, BGN, BICD1, BIK, BLOC1S1, BLOC1S3, BMF, BMP1, BMP4, BMPR1A, BPGM, BRAF, BRCC3, BRD4, BRMS1, BRSK2, BSG, BTG2, BTN2A2, BTN3A1, BTN3A2, BTN3A3, BTRC, BYSL, C1QBP, C1QTNF1, C1RL, C2CD4C, C4BPB, CABP4, CACNA1D, CACNA1H, CACNA2D2, CACNB1, CALR, CAMK1, CAMK1D, CAMK2B, CAMK2N1, CAMKK2, CAMSAP3, CAPN10, CAPZB, CARD10, CARD8, CARD9, CARM1, CASP2, CASP4, CASP9, CBL, CBX8, CCDC40, CCDC66, CCNA2, CCND1, CCNE2, CCNH, CCRL2, CCS, CCT2, CCT3, CCT7, CD14, CD24, CD44, CD55, CD74, CD81, CDA, CDC14A, CDC16, CDC34, CDC42EP1, CDH3, CDK1, CDK5, CDK9, CDKN1A, CDKN2B, CDX2, CEACAM1, CEBPA, CEBPB, CEBPG, CELF1, CELSR3, CENPW, CEP63, CERS2, CES2, CETN2, CFTR, CHCHD4, CHMP1A, CHMP4B, CHMP7, CHPF2, CHPT1, CHST3, CIDEC, CIRBP, CLCF1, CLCN3, CLDN1, CLDN3, CLIC5, CLN3, CLTA, CLTC, CMPK1, CNOT1, CNOT2, CNOT3, CNOT6, CNP, CNPY2, COL17A1, COL27A1, COPA, COPS5, CORO1A, CORO1B, CORO1C, COX10, COX4I1, COX5B, CPEB3, CPEB4, CPLX1, CPSF1, CPSF3, CPSF6, CPT1A, CREB1, CREB3, CREBBP, CRIPTO, CRK, CRLS1, CROCC, CSGALNACT1, CSK, CSNK1G2, CSNK2A2, CSPG4, CSRNP1, CST3, CSTF2, CSTF2T, CTBP1, CTH, CTNS, CTPS2, CTR9, CTSA, CUL4B, CXCL11, CYB5A, CYB5R1, CYBA, CYFIP2, CYLD, CYP1B1, CYP24A1, CYP27B1, CYP2B6, CYP39A1, CYP3A5, CYP4F12, CYTH2, DAB2IP, DAPK1, DAPK2, DAPK3, DCAKD, DCTN1, DCTN2, DCUN1D2, DDAH1, DDIT3, DDOST, DDX17, DDX3X, DDX5, DDX52, DEAF1, DECR1, DEPTOR, DERL2, DFFB, DGKZ, DGUOK, DHCR24, DHCR7, DHPS, DHTKD1, DIS3, DKC1, DKK1, DLG1, DLL4, DMAP1, DMPK, DNAH1, DNAH5, DNAJA2, DNAJB11, DNAJC12, DND1, DNLZ, DNM1, DNM1L, DNMT3A, DOCK5, DOK7, DOLK, DPEP1, DPM2, DPP4, DPY30, DPYSL2, DSP, DST, DUSP2, DUSP4, DUSP6, DUSP7, DVL3, DYNC1H1, DYNC1LI1, DYRK1B, E2F2, E2F3, E2F4, ECD, ECI1, EDN1, EEF2, EEF2K, EGFL7, EGR1, EGR2, EGR3, EHMT1, EIF2A, EIF2B1, EIF2B2, EIF2B4, EIF2B5, EIF2S3, EIF3D, EIF3F, EIF3I, EIF3J, EIF4G3, EIF5A, EIF6, ELAC2, ELAVL1, ELF5, ELL3, ELMO2, ELP2, ENDOG, ENG, ENSA, ENTPD2, ENTPD4, ENTPD5, EP300, EPHA2, EPHB2, EPHB3, EPHX2, EPN1, ERBB3, ERCC1, ERCC3, ERCC4, ERCC6, ERLEC1, ERN1, ESRRA, ETFDH, ETNK1, ETS1, ETV4, ETV5, EXOSC1, EXOSC10, EXOSC2, EXOSC3, EXOSC4, EXOSC5, EXOSC6, EXOSC7, EXPH5, EXT1, EZR, F12, F2R, F2RL1, F3, FAAH2, FADD, FAF2, FARS2, FASN, FASTKD5, FBL, FBP1, FBXL15, FBXW8, FEM1B, FER, FERMT3, FFAR2, FGD3, FGF19, FGF9, FGFR2, FGFR3, FGFR4, FHIP1B, FHL2, FKBP1A, FKBP7, FLT3LG, FN3K, FOLR1, FOS, FOSB, FOSL1, FOXA1, FOXA2, FOXA3, FOXC1, FOXJ1, FOXN3, FOXO1, FOXO4, FOXP1, FRS2, FSCN1, FTO, FTSJ3, FUT2, FUT8, FXN, FZD2, FZD3, G6PC3, G6PD, GAA, GAB2, GABARAP, GADD45A, GADD45B, GALM, GAMT, GAR1, GATA2, GATA3, GATA6, GATC, GBA2, GBF1, GBP2, GCDH, GCH1, GCHFR, GCSH, GDA, GDF15, GGT6, GJB1, GLI1, GLUD1, GLUL, GLYCTK, GM2A, GMDS, GMFG, GMPPA, GNA11, GNAI1, GNAI2, GNAQ, GNAS, GNB1, GNB5, GNG12, GNG5, GNPAT, GNPDA1, GNPNAT1, GNPTG, GOLGA2, GOLPH3, GPAM, GPC2, GPD1, GPR37, GPRC5A, GPS2, GPT, GPT2, GPX1, GPX2, GPX4, GRHL2, GRHL3, GRIN1, GRIN2D, GSK3A, GSK3B, GSTA4, GSTM4, GSTO1, GTF2B, GTF2F1, GTF2F2, GTF2I, GTF3C6, GUK1, HABP4, HBEGF, HDAC1, HDAC2, HDAC5, HDAC7, HEBP2, HES1, HGS, HIF1A, HIF1AN, HIP1R, HKDC1, HLA-C, HM13, HMBOX1, HMBS, HMGA2, HMGCR, HMGCS2, HNF1A, HNF1B, HNF4A, HNMT, HNRNPA1, HNRNPAB, HNRNPD, HNRNPK, HNRNPU, HOMER3, HOXA3, HOXA5, HOXB13, HOXB2, HOXB3, HOXC8, HPCA, HPN, HPSE, HRH1, HSD17B10, HSD17B2, HSD17B4, HSD17B7, HSF1, HSPA1B, HSPA5, HSPB1, HTR1D, HTRA2, HTT, HUS1, HYAL2, HYAL3, ICAM1, ID1, ID2, IDH2, IDH3B, IDH3G, IFITM2, IFNAR2, IFT140, IFT172, IFT54, IGBP1, IGF1R, IGF2R, IHH, IKBKE, IL13RA1, IL27RA, IL34, IL4R, IL6ST, ILK, IMP3, ING5, INPP5J, INPP5K, INPPL1, INSR, INTS12, IQGAP2, IRF1, IRF3, IRF7, IRS1, IRS2, IRX2, IRX5, ISL1, ISL2, ISYNA1, ITFG2, ITGA1, ITGA2, ITGB4, ITPR2, ITPR3, IWS1, JAGN1, JAK1, JARID2, JPH1, JUN, JUNB, JUND, JUP, KANK1, KAT2A, KCNC3, KCNE3, KCNH2, KCNK6, KCTD13, KCTD17, KDM1B, KDM2B, KDM4A, KDM6B, KGD4, KIAA0753, KIF16B, KIF27, KIF3B, KIF9, KIFC3, KLC3, KLF10, KLF11, KLF15, KLF2, KLF4, KLF5, KLF6, KLHL21, KPNA1, KRAS, KRT17, KRT18, KYNU, LAMA5, LAMB1, LAT, LCMT1, LCMT2, LCN2, LDB1, LDLRAP1, LFNG, LGALS3, LGALS3BP, LGALS9, LGR4, LIG4, LIMS2, LMCD1, LMF1, LMO4, LPCAT1, LPIN1, LRP1, LRP6, LRSAM1, LSM1, MAFF, MAGED1, MAGI2, MAGI3, MAGOH, MAN1A1, MAN1A2, MAN2B1, MAOA, MAP1LC3A, MAP2K2, MAP2K3, MAP2K6, MAP2K7, MAP3K10, MAP3K12, MAP3K14, MAP3K7, MAP3K8, MAPK3, MAPK8, MAPK8IP3, MAPKAPK2, MARVELD3, MASTL, MAT2A, MAT2B, MATN2, MAVS, MBNL1, MC1R, MCCC2, MCF2L, MCL1, MCM6, MCM8, MCRS1, MCTS1, MDFI, MDK, MDM2, MECP2, MED1, MED10, MED24, MEIS1, MEN1, MESP1, METAP1, MFF, MFSD2A, MGLL, MGMT, MGST2, MIA2, MIDN, MIS12, MKS1, MLKL, MLLT1, MLST8, MLXIP, MLYCD, MMADHC, MMP14, MMP15, MMP24, MND1, MORF4L2, MRAP2, MRC2, MREG, MRPL12, MRPL17, MRPL40, MRPS11, MSH6, MSL3, MSN, MSX2, MTA1, MTA2, MTHFD2L, MTHFR, MTMR2, MTMR4, MTOR, MTPAP, MTRR, MUC5AC, MUC5B, MUS81, MUTYH, MVK, MVP, MYADM, MYB, MYBBP1A, MYC, MYD88, MYH10, MYL5, MYL6B, MYLK, MYO18A, MYO7A, NAA15, NAA30, NAB2, NACA, NAGK, NAPA, NAT9, NAV1, NCBP2, NCK2, NCOA2, NCOA6, NCOR1, NCSTN, NDOR1, NDRG2, NDST1, NDUFA12, NDUFA13, NDUFA2, NDUFB10, NDUFS3, NDUFV2, NDUFV3, NEB, NEDD4, NEIL1, NEK9, NEO1, NET1, NEUROG3, NF1, NFAT5, NFATC3, NFIB, NFKB1, NFKB2, NFKBIA, NFKBIB, NHEJ1, NHERF4, NINJ1, NIPA1, NIPAL2, NIPBL, NLGN2, NME1, NME3, NME4, NME6, NMI, NOC2L, NOL6, NOLC1, NOP10, NOP58, NOSIP, NOTCH1, NOX1, NPC1, NPM1, NPRL3, NR0B2, NR1D1, NR4A1, NRARP, NRAS, NSD1, NSMCE2, NT5C, NTHL1, NUCLEOLIN, NUDC, NUDT16, NUDT18, NUDT3, NUDT5, NUDT7, NUMA1, NUMB, NUMBL, NUP210, NUP35, NUPR1, OBSCN, OCRL, ODC1, OGT, OMA1, ONECUT2, OPLAH, ORC2, ORC4, ORMDL1, ORMDL2, OS9, OSBPL5, OSR1, OSR2, OTUB1, OTUD5, OVOL2, OXA1L, P4HB, PA2G4, PABPC1, PAK1, PALM, PAPSS1, PAPSS2, PARK7, PARP3, PARVA, PAX8, PBLD, PBX1, PC, PCK2, PCNA, PCSK5, PDE3B, PDE4D, PDE7A, PDGFB, PDHB, PDHX, PDK4, PDP2, PDPK1, PDPR, PDSS1, PDX1, PDZK1, PECAM1, PEMT, PEX10, PEX14, PEX16, PEX26, PFAS, PFDN1, PFKFB2, PFN1, PGLS, PGP, PHACTR4, PHB2, PHF2, PHF23, PHGDH, PHKA2, PHLDB1, PI4K2A, PIBF1, PICK1, PIGH, PIGM, PIGP, PIGZ, PIK3AP1, PIK3C2A, PIK3CA, PIK3R2, PIM2, PINK1, PINX1, PIP4K2A, PKD1, PKD2, PKDCC, PKIB, PKP2, PKP4, PLA2G12A, PLA2G4F, PLA2G6, PLA2R1, PLCB1, PLCB3, PLCD3, PLCG1, PLCL2, PLD6, PLEC, PLEKHB1, PLEKHG2, PLIN1, PLIN5, PLK2, PLXNA2, PLXNA3, PLXNB1, PLXNB3, PMAIP1, PNKD, PNKP, PNMT, PNPLA2, POGLUT1, POLD2, POLD4, POLM, POLR1A, POLR1B, POLR1C, POLR1E, POLR2C, POLR2E, POLR2J, POLR2K, POLR3C, POLR3D, POLR3H, POMT2, PON3, POU3F1, PPARD, PPARG, PPARGC1B, PPAT, PPIB, PPIL4, PPP1CA, PPP1R13B, PPP1R15A, PPP1R9B, PPP2CA, PPP2CB, PPP2R1A, PPP2R1B, PPP2R2D, PPP2R5B, PPP3R1, PPP4C, PRDX5, PRDX6, PRIM2, PRKAA1, PRKAB1, PRKAB2, PRKACA, PRKACB, PRKAR1A, PRKAR1B, PRKCD, PRKCZ, PRMT1, PRMT6, PROC, PROM1, PROS1, PROX1, PRPF19, PRPF6, PRTFDC1, PSAT1, PSD3, PSEN1, PSEN2, PSENEN, PSMB1, PSMC4, PSMC5, PSMD3, PSMD5, PSME4, PSMF1, PSMG2, PTBP1, PTCH1, PTDSS2, PTGS2, PTK2, PTK2B, PTK7, PTPN1, PTPN11, PTPN2, PTPN23, PTPN6, PUS1, PUS3, PVR, PYCARD, PYCR1, PYGB, PYGO2, QDPR, QPRT, RAB11A, RAB13, RAB27A, RAB3GAP1, RAB5A, RAB6A, RAB7A, RABIF, RAC2, RAD17, RAD50, RAD51AP1, RAD51C, RAD51D, RAD52, RAF1, RAMP1, RANBP2, RAP1GAP, RAP2B, RAPGEF1, RAPGEF2, RAPGEF3, RARA, RASD2, RB1, RBCK1, RBM22, RBM38, RBM4B, RBM8A, RBMX, RBP4, RC3H1, RCC2, RCL1, RDH10, RDX, REC8, RELA, REN, RFFL, RFNG, RFT1, RGS10, RGS2, RHOB, RHOG, RHOQ, RHOT2, RIC8A, RILPL2, RIPK1, RIPK2, RIPK3, RNASEH2A, RNASET2, RND1, RNF10, RNF115, RNF126, RNF144B, RNF187, RNF207, RNF40, RNF41, RNPEPL1, ROCK2, RPIA, RPL12, RPL14, RPL15, RPL22, RPL28, RPL3, RPL38, RPL9, RPP14, RPS13, RPS14, RPS19, RPS20, RPS27A, RPS3, RPS6, RPS6KB1, RPS8, RPTOR, RRN3, RSL1D1, RTN4, RTN4RL2, RUNX1, RUVBL1, S100A13, S100A4, SAP18, SART1, SATB1, SAV1, SCAMP5, SCFD1, SCNN1A, SCO1, SCP2, SCYL2, SDAD1, SDC4, SDF2, SDR16C5, SEC13, SEC14L1, SEC22B, SEC24C, SEC24D, SEC61A1, SEMA3C, SEMA3F, SEMA4A, SEMA4C, SEMA4G, SERAC1, SERINC3, SERPINB9, SERPINE2, SERPINH1, SET, SETD1A, SETD2, SETD7, SETDB2, SETMAR, SF3A2, SFXN5, SGK1, SGPP2, SGSH, SH2B1, SH2D3A, SH3BGRL3, SHANK2, SHC1, SHH, SHROOM3, SIGMAR1, SIRT1, SIRT2, SIRT6, SKI, SKIL, SLAIN2, SLC10A3, SLC14A1, SLC16A1, SLC1A1, SLC1A5, SLC1A7, SLC22A5, SLC25A26, SLC25A32, SLC25A33, SLC25A4, SLC26A6, SLC27A4, SLC35A2, SLC35C1, SLC35D1, SLC35D2, SLC35H1, SLC37A3, SLC38A2, SLC38A5, SLC38A7, SLC39A10, SLC39A13, SLC39A3, SLC46A1, SLC5A6, SLC7A2, SLC7A5, SLC7A7, SLC8A2, SLC9A1, SLC9B2, SLIRP, SLITRK6, SLPI, SMAD2, SMAD3, SMAD6, SMAD7, SMAP1, SMARCA4, SMARCAD1, SMARCD1, SMARCD2, SMARCE1, SMC5, SMOX, SMPDL3A, SMPDL3B, SMUG1, SNAI1, SNAP23, SNAP29, SNAPC4, SNAPIN, SNF8, SNRNP70, SNRPE, SNRPF, SNW1, SNX33, SNX9, SOCS3, SOCS4, SOD1, SORBS3, SOS1, SOX4, SOX9, SP5, SPAG1, SPAST, SPDEF, SPEF2, SPHK2, SPICE1, SPINK1, SPINK5, SPIRE1, SPIRE2, SPN, SPPL2B, SPPL3, SPR, SPRED2, SPRY2, SPRY4, SPTAN1, SPTBN1, SPTBN5, SQLE, SQSTM1, SRC, SRD5A1, SRF, SRRT, SRSF1, SRSF5, SRSF6, SS18L1, SSH1, SSR2, SSTR5, ST3GAL1, ST3GAL2, STAG2, STAT3, STAT6, STIM2, STK11, STK17A, STK39, STK4, STOML2, STRA6, STS, STX10, STX19, STX3, STX4, STX7, STX8, STXBP1, STXBP4, STXBP6, SUFU, SULF2, SUMO1, SUPT4H1, SUPT5H, SUPT6H, SUPV3L1, SURF1, SYCP2, SYNE1, SYNE2, SYNJ1, SYNJ2BP, SYT7, SYVN1, SZT2, TACC1, TAF7, TAF8, TAOK3, TARBP2, TAX1BP1, TBC1D13, TBC1D20, TBC1D30, TBCCD1, TBPL1, TBX3, TCF3, TCF7, TCTN1, TDG, TDP1, TEAD2, TEAD3, TERF2, TERF2IP, TESC, TFAP2A, TFAP4, TFB1M, TFDP1, TFF1, TGFB1, TGIF1, TGIF2, TGM2, THBS3, THEM4, THOC1, THRA, THRB, TIA1, TICAM1, TIMM44, TINF2, TIPIN, TIRAP, TJAP1, TJP1, TLE4, TLR4, TM7SF2, TMEM170A, TMEM201, TMEM33, TMEM67, TMEM97, TMX3, TNFRSF11A, TNFRSF12A, TNIP2, TOM1L2, TOMM40, TOP2B, TOR1A, TOR1AIP2, TP53I3, TP73, TPCN2, TPM1, TPM2, TPM4, TPPP, TPPP3, TPR, TPT1, TRADD, TRAF3, TRAF3IP2, TRAF4, TRAF6, TRAPPC5, TRAPPC6A, TRIAP1, TRIB1, TRIB3, TRIM13, TRIM21, TRIM25, TRIM35, TRIM5, TRIOBP, TRIP11, TRIT1, TRMT1, TRMT5, TRMT6, TRPM4, TRPM5, TRPS1, TSC2, TSEN15, TSPO, TTR, TUBA4A, TUBGCP2, TUSC2, TUT1, TWF1, TXN, TXNDC15, U2AF2, UBA52, UBASH3B, UBB, UBC, UBE2D3, UBE2D4, UBE2E1, UBE2F, UBE2G2, UBE2J1, UBE2N, UBE2O, UBIAD1, UBN1, UBR2, UBTF, UBXN1, UCK2, UCP2, UGGT1, UGGT2, UGT8, ULBP1, ULBP3, UPRT, UQCRHL, UQCRQ, UROS, USF1, USF2, USH1C, USP11, USP2, USP20, USP22, USP4, USP7, VAMP8, VASP, VIL1, VMP1, VNN1, VPS11, VPS13A, VPS18, VPS25, VPS28, VPS37B, VPS53, VTI1B, WAC, WARS2, WASF1, WASL, WDR43, WDR45, WDR72, WDR77, WDR81, WDTC1, WFIKKN1, WFS1, WIPI1, WNK1, WNK2, WNK4, WNT11, WNT2B, WNT4, WRAP53, WRN, WWC1, XBP1, XKR8, XPA, XPO5, XRCC4, YBX2, YIF1A, YOD1, YTHDF1, YWHAB, ZBTB17, ZC3H12A, ZC3H8, ZDHHC21, ZFP36, ZFPM1, ZGPAT, ZNF16, ZNF385A, ZNF513, ZNHIT1, ZP3, ZSWIM7, ZW10, ZYX
